Paper: PMC11098152
Source: Rummagene, which extracts columns of genes from supplementary tables. Genes are given as human symbols even where the study used another organism, and not in the table's order.

Column: PSP4-13-837-s002.xlsx-Supplementary_Table_1-gene
Genes (96): PTTG1, KIF2C, MELK, H2AX, WFDC2, UBE2S, UBE2C, DSG2, AQP4, PEBP4, ENO1, CYP4B1, ALDH2, PXMP4, TOP2A, PLOD2, ATAD2, CDKN3, LDHA, CDT1, CDCA8, FEN1, TMT1A, RRM2, TK1, KRT18, MCM4, CKAP4, GAPDH, SACK1A, TRIP13, RACGAP1, CDCA5, SACK1D, NDNF, DPYSL2, HOXB7, KPNA2, SLC60A1, SLC7A5, FOXM1, LYPD3, KIFC1, MFSD2A, HMGA1, ABCA3, PBK, ALG3, SUSD2, CCT5, ADGRF5, SLC16A1, PAICS, ECT2, PERP, CCNB1, SLC2A1, SFTPD, CCNB2, SLC16A3, CCNA2, ANLN, FKBP4, BTG2, ZNF750, TPI1, BZW2, CEP55, MCM2, AURKA, MKI67, UBE2T, GGH, MELTF, BMAL2, AURKB, PFKP, BIRC5, LMNB2, CAT, NCAPD2, TPX2, ERO1A, GGTLC1, SELENBP1, ABCC2, GPI, CDC20, NDC1, CACNA2D2, LMNB1, HSPD1, CDK1, GNPNAT1, KCNK5, ZWINT
